Paper: PMC10685772
Source: Rummagene, which extracts columns of genes from supplementary tables. Genes are given as human symbols even where the study used another organism, and not in the table's order.

Column: aim-25-600-s001.pdf-0-BICC1
Genes (10): EYA1, HNF1B, MUC1, NOTCH2, PAX2, PKD1, PKD2, PKHD1, SIX5, UMOD
